Source: Rummagene, which extracts columns of genes from supplementary tables. Genes are given as human symbols even where the study used another organism, and not in the table's order.

Genes (6): APP CD99 FN1 MIF PTPRC SPP1
Column: Table11.xlsx-Fig6B_incoming_edges-pathway_name

Genes (5): APP CD99 FN1 MIF SPP1
Column: Table11.xlsx-Fig6C_outgoing_edges-pathway_name

Genes (30): ADGRE5 APP CALCR CD34 CD46 CD70 CD99 CDH5 CRYGC ESAM F11R FN1 IGF1 IL16 ITGB2 MIF NAMPT PECAM1 PROS1 PTN PTPRC PTPRM SELL SPP1 THBS1 TNF TNFSF12 TNFSF13B TNFSF14 VEGFA
Column: Table11.xlsx-Fig6D_pathways-pathway

Genes (16): ADGRE5 APP CALCR CD46 CD99 CRYGC FN1 ITGB2 MIF NAMPT PECAM1 PTPRC SPP1 TNFSF12 TNFSF13B VEGFA
Column: Table11.xlsx-Permutation_pathways-pathway_name; Table11.xlsx-Permutation_summary-pathway_name; Table11.xlsx-Perm_high_outgoing-pathway_name

Genes (40): ADGRE5 ADM ANXA1 APP CCL2 CCL3 CCL3L1 CD46 CD69 CD99 CLEC2B CXCL2 CXCL3 CXCL8 FN1 GAS6 HLA-DMA HLA-DMB HLA-DPA1 HLA-DPB1 HLA-DQA1 HLA-DQB1 HLA-DRA HLA-DRB1 HLA-DRB5 HLA-E HLA-F ICAM1 ITGB2 LGALS9 MIF NAMPT PECAM1 PTPRC SPP1 TGFB1 TNFSF12 TNFSF13B VEGFA VEGFB
Column: Table11.xlsx-Perm_high_outgoing-ligand

Genes (29): ACKR1 AXL CALCRL CCR1 CD4 CD44 CD55 CD74 CD99 FLT1 FPR1 HAVCR2 ICAM1 ICAM2 JAG1 KLRB1 KLRC1 LILRB1 MERTK MRC1 PECAM1 PILRA PTPRC SDC1 TNFRSF12A TNFRSF13B TNFRSF13C TNFRSF17 VCAM1
Column: Table11.xlsx-Perm_high_outgoing-receptor

Genes (31): ANXA1 CCL2 CCL3 CCL3L1 CD46 CD99 CLEC2B CXCL2 CXCL3 CXCL8 FN1 HLA-DMA HLA-DMB HLA-DPA1 HLA-DPB1 HLA-DQA1 HLA-DQB1 HLA-DRA HLA-DRB1 HLA-DRB5 HLA-E ITGB2 LGALS9 MIF NAMPT PTPRC SPP1 TGFB1 TNFSF13B VEGFA VEGFB
Column: Table11.xlsx-Perm_low_outgoing-ligand

Genes (19): ACKR1 CCR1 CD4 CD44 FLT1 FPR1 HAVCR2 ICAM1 ICAM2 JAG1 KLRB1 KLRC1 MRC1 PILRA PTPRC SDC1 TNFRSF13B TNFRSF13C TNFRSF17
Column: Table11.xlsx-Perm_low_outgoing-receptor

Genes (11): CD46 CD99 CRYGC FN1 ITGB2 MIF NAMPT PTPRC SPP1 TNFSF13B VEGFA
Column: Table11.xlsx-Perm_low_outgoing-pathway_name

Genes (13): ATG5 ATG7 BNIP3 BNIP3L CALCOCO2 FUNDC1 MAP1LC3B MFN1 MFN2 OPA1 OPTN PINK1 SQSTM1
Column: Table13.xlsx-Fig8D_mitophagy-gene

Genes (15): CAT GCLC GCLM GPX4 GSTO1 GSTP1 MGST1 NQO1 PRDX1 PRDX3 PRDX5 SOD1 SOD2 TXN TXNRD1
Column: Table13.xlsx-Fig8E_antioxidant-gene

Genes (33): ATG5 ATG7 BNIP3 COX4I1 COX6C COX7A2 COX7C CS DLD GCLC GCLM GPX4 MAP1LC3B MRPL12 MRPL3 NDUFA1 NDUFAB1 NDUFB6 NDUFB8 NDUFC1 NDUFS4 OPA1 PINK1 PRDX1 SDHB SDHD SOD1 SQSTM1 TUFM TXN TXNRD1 UQCRB UQCRQ
Column: Table13.xlsx-Fig8F_GSE111782-gene

Genes (10): CD163 COX7A2 GPX4 IL10 IL1B MGST3 MRC1 NDUFC1 SOD2 TNF
Column: Table15.xlsx-RTqPCR_statistics-Gene; Table15.xlsx-Primers-Gene

Paper: PMC13627009 (part 3 of 3)
